Paper: PMC11678661
Source: Rummagene, which extracts columns of genes from supplementary tables. Genes are given as human symbols even where the study used another organism, and not in the table's order.

Column: pathogens-13-01088.nxml-Table_5-Gene_Symbol
Genes (11): ARHGDIB, MEMO1, MRPS2, MRPS30, MTX1, NUTF2, RAB2A, RAB30, RAC1, RPS18, TMCC2

Column: pathogens-13-01088.nxml-Table_6-Gene_Symbol
Genes (7): CALR, CST3, DDT, GAL, HMGB1, SOD1, TPT1
